Paper: PMC11162772
Source: Rummagene, which extracts columns of genes from supplementary tables. Genes are given as human symbols even where the study used another organism, and not in the table's order.

Column: gkae184_supplemental_file.pdf-3-Unnamed_0
Genes (5): FGF5, FGF8, GATA6, NANOG, SOX11
